Paper: PMC4716696
Source: Rummagene, which extracts columns of genes from supplementary tables. Genes are given as human symbols even where the study used another organism, and not in the table's order.

Column: 1678-7757-jaos-23-6-0580.nxml--Unnamed_1
Caption: of the transcription factors and the CCLs and CCRs on each activation condition tested (**Table 1**)  Correlation analysis of transcription factors versus CCL and CCR mRNA expressions. The Pearson’s correlation coefficient (r) between the transcription factors T-bet (Th1), GATA-3 (Th2), and RORC2 (Th17) and the Th1-, Th2-, or Th17-associated CCLs and CCRs were calculated using T lymphocytes stimulated by autologous dendritic cells primed at a MOI=102 with the different A. actinomycetemcomitans serotypes. *p<0.05CCL2CCL3CCL5CCL25CCR1CCR2CCR5CCR9CCL1CCL11CCL17CCL28CCR3CCR4CCR8CCR10CCL20CCL21CCR6CCR7
Genes (20): CCL25, CCL20, CCL21, CCL28, CCR8, CCR4, CCR5, CCR7, CCR2, CCL2, CCL1, CCR9, CCR6, CCL3, CCL5, CCR10, CCR3, CCL17, CCL11, CCR1
